Source: Rummagene, which extracts columns of genes from supplementary tables. Genes are given as human symbols even where the study used another organism, and not in the table's order.

Genes (34): ANO5 ARID4B ASAP2 ATAD2B CCDC172 CCNL1 CCNT1 CELSR3 CSF1R EGR1 EPG5 FRMD4B GPR155 IFT80 KCTD7 KIAA0040 LIN7A LRMDA MYLK3 N4BP2L1 NFAT5 PAPPA PLA2G4B PPP1R1A PRELID3A SLC35D1 SLC47A1 SPRY2 USPL1 YOD1 ZBTB6 ZFP57 ZNF596 ZSWIM9
Column: 12917_2025_5247_MOESM1_ESM.xlsx-Sheet1-gene_name

Paper: PMC12895870
